Paper: PMC2736793
Source: Rummagene, which extracts columns of genes from supplementary tables. Genes are given as human symbols even where the study used another organism, and not in the table's order.

Column: v1.xml-Table_2-Gene_HUGO
Genes (6): CETP, LDLR, HMGCR, LIPC, ABCB1, NOS3
